Paper: PMC4349658
Source: Rummagene, which extracts columns of genes from supplementary tables. Genes are given as human symbols even where the study used another organism, and not in the table's order.

Column: 12885_2015_1086_MOESM2_ESM.xls-A549_166_Ep_vs_PHBEC_166_Ep-Unnamed_1
Genes (1149): A1CF, AARS1, AASS, ABCA12, ABCC2, ABCC3, ABCC4, ABCG2, ABHD4, ABHD5, ABRACL, ACADSB, ACBD5, ACOT2, ACSL4, ACTN1, ADAM23, ADAM28, ADAMTS1, ADAMTS6, ADGRG2, ADGRG6, ADGRL4, ADH6, ADK, ADORA2B, AGR2, AK4, AK7, AKAP13, AKR1B1, AKR1B10, AKR1C1, AKR1C2, AKR1C3, AKR1E2, AKT3, ALDH1A1, ALDH1A3, ALDH2, ALDH3A1, ALDOC, ALKBH2, ALPK2, ALX1, AMDHD1, AMOTL1, ANKRD1, ANKRD22, ANKRD50, ANO1, ANO4, ANO5, ANTXR1, ANTXR2, ANXA13, ANXA3, ANXA4, AOX1, AP3S2, APBB2, APOH, AR, ARHGAP12, ARHGAP23, ARHGAP26, ARHGAP29, ARHGAP42, ARHGDIB, ARID4A, ARL4C, ARRB1, ARRB2, ARSJ, ARSL, ASAP2, ATAD2B, ATF7IP2, ATP10D, ATP2B1, ATP2B4, ATP6V0D1, ATP7A, ATP9A, ATRX, AVPI1, B3GALNT1, B3GNT5, B4GALT4, B4GALT6, BACE2, BAMBI, BARX2, BASP1, BBS4, BCAR3, BCAS1, BCAS3, BCL2A1, BCL2L15, BCOR, BDNF, BEND7, BICC1, BIRC3, BLTP3A, BLVRB, BMAL2, BMP6, BMPR1B, BNC1, C18orf54, C1S, C1orf116, C1orf21, C4BPA, C5, CA12, CA13, CA2, CA8, CAB39, CACNA1D, CACNA2D1, CALCOCO2, CAMK2D, CAP1, CAPN1, CARD6, CASP3, CASP4, CAV1, CAV2, CCBE1, CCDC198, CCDC34, CCDC68, CCDC80, CCDC88C, CCN1, CCNA1, CCND2, CCNG2, CCPG1, CD274, CD47, CD55, CD59, CD74, CD9, CD99L2, CDC20, CDC25A, CDC42EP3, CDC50B, CDCP1, CDH11, CDH13, CDH17, CDH3, CDH6, CDK14, CDK19, CDKL5, CDKN3, CDS1, CEACAM6, CENPV, CEP112, CEP126, CES1, CFAP20DC, CFAP251, CFAP418, CHD9, CHGB, CHID1, CHN1, CHPT1, CHRNA5, CLCA2, CLDN1, CLDN11, CLDN12, CLIC1, CLMN, CLMP, CLOCK, CLSPN, CLSTN1, CLTB, CLU, CNKSR2, CNN2, CNNM1, CNNM2, CNTN1, CNTNAP3, COCH, COL12A1, COL17A1, COL5A2, CORO2A, CP, CPA4, CPEB4, CPLX2, CPNE4, CPPED1, CPS1, CREBL2, CREBRF, CRIPT, CROT, CRYZ, CSGALNACT1, CST1, CSTA, CTNNAL1, CTNNB1, CTSL, CTTNBP2NL, CXADR, CXCL1, CXCL8, CYB5R1, CYB5R2, CYBRD1, CYFIP2, CYP24A1, CYP4F11, CYP4F3, DAPK1, DAPP1, DENND2B, DENND5B, DET1, DGKA, DGKD, DGKH, DHCR24, DHCR7, DHRS1, DHX40, DIS3L, DIXDC1, DKK3, DLG1, DMKN, DMXL2, DNAAF11, DNAJC12, DNM1, DOCK11, DOCK4, DOCK7, DOCK9, DOK4, DPP9, DPY19L1, DPYSL2, DRAP1, DRC11, DSC2, DSC3, DSE, DSEL, DSG3, DUSP16, DUSP6, DUSP7, DZIP3, E2F5, E2F7, EAPP, EBF1, EBP, ECH1, EDA2R, EDEM1, EDN1, EDNRA, EEIG1, EEIG2, EFEMP1, EFNB2, EGFR, EHD4, EHF, EID3, EIF2AK4, ELAPOR2, ELAVL2, ELK3, ELL2, ELMO1, ELOA, ELOVL1, ELOVL2, ELOVL6, EMB, EML1, EML4, EMP1, ENDOD1, ENPP1, ENTPD3, EOGT, EPB41L1, EPCAM, EPHA7, EPHX1, EPS8, ERAP2, ERLEC1, ERO1B, ESRP1, ESRP2, ESYT1, ETFB, ETNK1, ETS1, ETS2, ETV1, EXOC6, EXTL3, EYA1, EYA3, F2R, F2RL1, F2RL2, F3, F5, FAM107B, FAM171B, FAM3C, FAR2, FAS, FAT2, FBLN5, FBN2, FBXL20, FBXW7, FDFT1, FDPS, FERMT1, FERMT2, FEZ1, FGA, FGB, FGF5, FGFBP1, FGFR1, FGFR2, FGG, FGL1, FHIP1A, FHOD3, FILIP1, FJX1, FLRT2, FLVCR1, FRMD3, FRMD4B, FRMD6, FRYL, FSCN1, FST, G0S2, GAB1, GABARAPL1, GABRA5, GABRB3, GALC, GALM, GALNT13, GALNT3, GALNT5, GALNT6, GATM, GBP3, GBP6, GCA, GCLC, GCNT2, GCNT3, GCNT4, GDF15, GEM, GJB2, GJB5, GJC1, GKAP1, GLA, GLDC, GLI3, GLIS3, GLRX, GLUL, GM2A, GNA15, GNAI2, GNB4, GNE, GNG11, GPC6, GPCPD1, GPD1L, GPR141, GPR87, GPRIN3, GPX2, GPX3, GRAMD1B, GRAMD2B, GRB14, GRK5, GSDMC, GSR, GSTA4, GULP1, GYG2, GYS1, H1-1, H2BC9, H3C11, H4C8, HAVCR1, HBEGF, HCLS1, HEATR5A, HELB, HEPHL1, HERC3, HEXA, HGD, HHEX, HHIPL2, HILPDA, HIP1, HIVEP2, HK2, HKDC1, HLA-A, HLA-B, HLA-C, HLA-DMB, HLTF, HMGA2, HMGCR, HMGCS1, HMOX1, HMOX2, HNF1B, HNF4G, HORMAD1, HOXB6, HPGD, HPSE, HSD17B11, HSPA4L, HTATIP2, HYCC1, HYKK, ICE2, ID2, ID3, IER3, IFFO2, IFI16, IFI44, IFITM3, IFT80, IFT81, IGF2BP1, IGF2BP2, IGF2BP3, IGFBP3, IGFBP4, IGFBP7, IL1A, IL1B, IL1R1, IL1RAP, IL1RN, IL20RB, IL31RA, IL33R, IL4R, IL7R, INA, ING3, INHBA, INPP4B, INPP5D, INPP5F, INSIG1, INSIG2, INSL4, IQGAP2, IRAK3, IRF6, ISL1, ITGA2, ITGA3, ITGA5, ITGA6, ITGB4, ITGB5, ITGB6, ITGB8, ITGBL1, ITPR3, JADE1, JAG1, JMY, JPH1, KAT2B, KATNAL1, KCNJ15, KCNMA1, KCNQ5, KCTD14, KIAA0040, KIAA0319, KIAA1217, KIF13B, KIF18A, KIRREL1, KLF6, KLF7, KLHDC2, KRT14, KRT15, KRT17, KRT18, KRT19, KRT5, KRT6A, KRT6B, KRT8, KRT81, KYNU, LACTB2, LAD1, LAMA3, LAMB3, LAMC2, LAPTM4B, LAPTM5, LDLR, LGALS1, LGR4, LGSN, LHFPL6, LIFR, LIMA1, LIMK2, LIN7A, LIPG, LIPH, LNX2, LONRF2, LPAR1, LPAR3, LPXN, LRP6, LRRC23, LRRC37B, LRRC8A, LRRC8C, LRRK2, LTBP2, LUZP1, LXN, MACIR, MALL, MAML3, MANSC1, MAOA, MAP1B, MAP2K5, MAP2K6, MAP7D2, MAPK13, MAPKAPK3, MARK1, MATN2, MBNL3, MBOAT2, MBTPS2, MCAM, MCC, MCTP2, MDM4, ME1, MED13L, MED15, MEGF9, MEIOC, MEIS1, METTL6, MFAP5, MFF, MFN2, MFSD2A, MIA2, MICAL2, MICU1, MID1, MLLT3, MMD, MMP1, MMP10, MMP14, MOB3B, MORC4, MPC1, MPC2, MPZL2, MREG, MRPS35, MSMO1, MST1R, MT1E, MT1F, MT1G, MT1X, MT2A, MTSS1, MTUS1, MUC13, MYEF2, MYEOV, MYH9, MYO1D, MYO1E, MYOCD, NABP1, NAP1L2, NAV1, NAV3, NCEH1, NCOA1, NCOA2, NCOA3, NCOA7, NCR3LG1, NDRG1, NDST1, NECTIN1, NEDD9, NEFM, NEK1, NEO1, NEXN, NF2, NFATC2, NFKB1, NFKBIZ, NIPAL1, NIPAL2, NIPAL4, NIPSNAP1, NKAP, NLRP2, NME4, NME5, NNMT, NOSTRIN, NPAS2, NPC1, NPC2, NPR3, NQO1, NR4A2, NR5A2, NRCAM, NREP, NRG4, NRSN2, NT5C2, NT5DC2, NT5E, NTM, NTN4, NTRK3, NTS, NUDT11, NUP210, NUP62CL, OAS1, OAT, OCIAD2, ODF2L, OGDH, OSGIN2, OSTF1, OXCT1, P2RX4, P3H2, P4HA2, PABPC4, PAK2, PAK3, PALMD, PANX1, PAPSS1, PAPSS2, PAQR5, PARD3, PARD6B, PARM1, PBX1, PCBD1, PCDH9, PCDHB5, PCOLCE2, PCYT1A, PDCD1LG2, PDE10A, PDE1C, PDE3A, PDE4B, PDE4D, PDE7B, PDE8A, PDE8B, PDGFC, PDGFD, PDGFRL, PDK1, PDK2, PDK4, PDP1, PDPN, PEA15, PECR, PEG10, PELI1, PELI2, PER2, PEX3, PGD, PGM2, PHF21A, PHLDA1, PHYH, PI4K2B, PIR, PKP1, PKP2, PLA2G4A, PLAAT3, PLAT, PLAU, PLBD1, PLCB1, PLCB3, PLCE1, PLCH1, PLD1, PLD5, PLEK2, PLEKHH2, PLIN2, PLPP1, PLPPR1, PLSCR3, PLSCR4, PLXNA1, PLXNA2, PMP22, PNRC2, POF1B, POLH, PON2, PON3, POP1, PORCN, PPARD, PPARG, PPFIBP2, PPM1B, PPP1R18, PPP1R9A, PPP2R2C, PPP2R3A, PPP4R1, PPP4R4, PRAME, PREP, PRG4, PRKAR2B, PRKCA, PRKD1, PRMT6, PROS1, PRSS12, PRTFDC1, PRTG, PSIP1, PSMC4, PSMD2, PSPH, PSTPIP2, PTAFR, PTCH1, PTGFRN, PTGR1, PTGR2, PTHLH, PTPN1, PTPN13, PTPN14, PTPRE, PTPRG, PTPRJ, PTPRK, PTPRM, PTPRZ1, PXDN, PYGO1, QPCT, RAB15, RAB31, RAB38, RAC2, RALB, RAP1GDS1, RAP2A, RARB, RARRES1, RASAL2, RBBP8, RBFOX3, RBM24, RBP1, RBP4, RBPMS, RESF1, RFK, RFTN1, RGS2, RHOBTB1, RHOD, RHOQ, RHOT1, RHOU, RHPN2, RIGI, RIPK2, RND1, RNF103, RNF144B, RNF152, RNF157, RNF213, ROR1, RPAIN, RPGR, RPS27L, RPS6KA1, RPS6KA3, RPS6KA6, RSPO3, RUNX2, S100A14, S100A16, S100A2, S100A4, S100A8, S100P, SAA1, SACK1A, SACK1B, SACS, SAMD9, SATB2, SC5D, SCML2, SCN9A, SDC4, SDR42E1, SEC14L2, SELENOW, SEMA3A, SEMA7A, SERINC2, SERPINB1, SERPINB2, SERPINB5, SERPINB8, SERPINB9, SERPINE1, SERPINE2, SERPINF1, SERTAD4, SFMBT2, SFN, SGCD, SGCE, SGMS2, SH3RF2, SIDT1, SIPA1L1, SIPA1L2, SIRT1, SKAP2, SKP2, SLAIN1, SLC10A7, SLC12A2, SLC16A2, SLC16A4, SLC16A9, SLC1A3, SLC20A1, SLC20A2, SLC22A3, SLC23A1, SLC23A2, SLC25A30, SLC27A2, SLC2A1, SLC2A3, SLC31A2, SLC37A2, SLC38A5, SLC38A6, SLC39A11, SLC40A1, SLC41A2, SLC43A3, SLC44A2, SLC45A4, SLC47A1, SLC4A4, SLC6A11, SLC6A15, SLC6A16, SLC6A6, SLC7A11, SLC7A2, SLC7A7, SLC8A1, SLC9A1, SLC9A2, SLC9B2, SLCO1B3, SLFN12, SMARCA1, SMARCA4, SMIM14, SMOX, SMTN, SMURF2, SNAI2, SNAP25, SNAPC5, SNCA, SOCS6, SORL1, SOWAHC, SPARC, SPATA17, SPCS3, SPINT1, SPOCK1, SPRR1B, SPX, SQLE, SQOR, SREK1IP1, SRGN, SRPX, SRXN1, SSBP2, ST14, ST6GAL2, ST6GALNAC2, ST8SIA4, STARD4, STEAP1, STEAP2, STK17A, STK32B, STXBP4, SULF2, SUMO3, SYCP2, SYK, SYNM, SYT1, SYT17, TACC2, TACSTD2, TAGLN3, TBC1D15, TBC1D2, TBC1D30, TBC1D31, TBC1D8, TBX18, TCEA1, TCIM, TCP11L2, TENM2, TESC, TFAP2C, TFDP1, TFDP2, TFF1, TFPI, TFPI2, TGFA, TGFBR3, THBS1, THSD4, THSD7A, TIMP1, TIMP2, TIMP3, TINAGL1, TIPARP, TJP2, TLCD1, TLCD4, TLE1, TLR4, TLR6, TM4SF1, TM4SF18, TM4SF20, TM4SF4, TMCC3, TMEFF2, TMEM106B, TMEM154, TMEM171, TMEM205, TMEM230, TMEM40, TMEM45A, TMEM60, TMEM97, TMPRSS11D, TMT1B, TNC, TNFAIP3, TNFRSF10A, TNFRSF1A, TNFSF10, TNFSF15, TNIP1, TNNT1, TNS3, TNS4, TOM1L1, TOMM34, TOX3, TP53, TP63, TPST1, TRAF3IP2, TRAM2, TRERF1, TRIM16, TRIM29, TRIML2, TRPA1, TSPAN1, TSPAN5, TUBA4A, TUBB6, TUBD1, TUBGCP4, TXNRD1, U2AF1L4, UAP1, UBA2, UBA6, UCP2, UGCG, UGDH, UGT2B7, UGT8, UPF3B, UPK1B, UPP1, UQCRFS1, USP11, USP3, USP4, VAMP8, VAV2, VCAN, VDR, VEGFA, VEGFC, VGLL3, VSNL1, WDFY2, WDR17, WDR35, WDR47, WDR72, WLS, WNT7A, XAGE1A, XDH, YAF2, ZBED2, ZBTB20, ZDHHC3, ZEB1, ZFAND5, ZFAND6, ZFHX4, ZNF146, ZNF181, ZNF185, ZNF215, ZNF260, ZNF28, ZNF280A, ZNF30, ZNF302, ZNF331, ZNF426, ZNF461, ZNF462, ZNF468, ZNF486, ZNF507, ZNF528, ZNF558, ZNF566, ZNF618, ZNF649, ZNF711, ZNF724, ZNF780A, ZNF790, ZNF808, ZNF83, ZNF860, ZNF91, ZYX

Column: 12885_2015_1086_MOESM3_ESM.xls-H2170_166_Ep_VS_PHBEC_166_Ep-Unnamed_1
Genes (1045): AASS, ABCA12, ABLIM1, ABR, ACAT2, ACER3, ACO1, ACOT9, ACP6, ACSL1, ACSL4, ACSS3, ACTN1, ACTR1A, ACTR3B, ADAM28, ADAMTS1, ADAMTS3, ADAMTS6, ADGRF1, ADGRL2, ADGRV1, ADH5, ADH7, ADORA2B, AFAP1L2, AGR2, AJUBA, AK4, AKR1C1, AKR1C2, AKR1E2, AKT3, ALDH1A3, ALDH1L2, AMOTL1, ANK2, ANKRD22, ANKRD31, ANO1, ANO4, ANPEP, ANTXR2, ANXA6, AP2M1, APBB2, APOBEC3C, APOD, AREG, ARFGEF3, ARGLU1, ARHGAP1, ARHGAP10, ARHGAP23, ARHGAP29, ARHGAP32, ARHGAP42, ARHGDIB, ARHGEF10, ARHGEF38, ARHGEF9, ARID3B, ARID4A, ARL4C, ARL4D, ARPP19, ARSJ, ARSK, ATOSA, ATP10D, ATP13A3, ATP1B3, ATP6V0D1, ATP6V1D, ATP7A, ATP7B, ATP8A1, ATP9A, B3GNT5, B4GALT6, BAG3, BCAR3, BCAS1, BCAT1, BCL2A1, BCL7A, BCL9, BFAR, BHLHE41, BKGD, BLOC1S2, BMAL2, BMP6, BNC1, BNIP3, BPIFB1, BPNT1, BTBD10, C11orf24, C21orf91, C2CD5, C3, CA2, CABLES1, CABYR, CACNA1D, CACNA2D1, CACNB4, CADPS2, CAMK1D, CAP1, CAPRIN2, CASD1, CASP4, CAV1, CAV2, CAVIN3, CCBE1, CCDC125, CCDC50, CCL20, CCN1, CCND2, CCSER1, CD109, CD274, CD44, CD47, CD59, CD99, CDC20, CDC25A, CDC42EP3, CDC6, CDCP1, CDH11, CDH13, CDH2, CDH26, CDH3, CDK17, CDK6, CDKN1A, CDKN1B, CEACAM5, CEACAM6, CENPW, CEP170, CFAP20DC, CFAP251, CGN, CHD6, CHD7, CHST11, CITED2, CKAP2L, CLCA2, CLDN11, CLDN4, CLEC2D, CLGN, CLMP, CLSPN, CLSTN1, CLTB, CMBL, CNN2, CNN3, CNTN3, COBL, COL12A1, COL17A1, CORO1C, CORO2A, COTL1, CP, CPA4, CPE, CPM, CPOX, CRACR2A, CREB3L1, CREB5, CREBZF, CSRP1, CSTA, CTDSPL, CTNNAL1, CTNNB1, CTPS1, CTSB, CTSC, CTTNBP2NL, CXCL1, CXCL17, CXCL2, CXCL5, CXCL8, CXXC5, CYLD, CYP1B1, DAB2, DAPP1, DCBLD2, DCLK1, DCLRE1B, DDAH1, DDHD1, DDX3Y, DENND11, DENND1B, DENND2C, DEPTOR, DGKA, DHRS1, DHRS3, DHRS9, DIAPH2, DIPK1A, DKK1, DKK3, DLG3, DLG5, DMKN, DNAH14, DNMBP, DPP10, DRC11, DSC3, DSE, DSG3, DTNA, DUSP11, DUSP6, DUSP7, DYNC1LI1, E2F7, EBP, EBPL, EDEM1, EDNRA, EEA1, EFEMP1, EFNB1, EGF, EGFR, EGR2, EHD2, EHD4, EID3, EIF4E3, ELAPOR1, ELAPOR2, ELF3, ELF5, ELK3, ELL2, ELOF1, ELOVL1, ELP1, EMB, EMC1, EMP2, ENPEP, ENPP1, ENTPD3, ENTPD7, EOGT, EPB41, EPCAM, EPHX1, EPS8, ERAP1, ERAP2, ERBB2, ERBB3, ERC1, ERC2, EREG, ERLIN1, ESYT1, ETNK2, ETNPPL, ETS1, ETV1, EXOC2, EXOC4, EXOC6B, EXPH5, EXT1, EXT2, EXTL3, EZH2, F3, F5, FAAH2, FABP6, FADS2, FAM184A, FAM185A, FAR2, FAS, FAT1, FAT2, FAT4, FAXDC2, FBN2, FBXL2, FER, FER1L6, FERMT1, FEZ1, FGF5, FGFBP1, FGFR2, FHIT, FHL1, FHOD3, FJX1, FKBP15, FLII, FLNB, FLRT2, FMO5, FOS, FOXA1, FOXP1, FOXP2, FRK, FRMD4B, FRMD6, FRMPD3, FRY, FSCN1, FSIP2, FST, FTL, FTSJ1, FZD5, FZD6, G0S2, G6PD, GAB2, GABPB2, GABRA3, GALNT12, GALNT13, GALNT14, GAREM1, GBF1, GBP3, GBP6, GCA, GCNT4, GDPD3, GINM1, GIT2, GJB2, GJB5, GLB1, GLB1L2, GLCCI1, GLI3, GM2A, GNA15, GNAI2, GNAI3, GNB4, GNG4, GNPTAB, GPAM, GPD1L, GPR141, GPR18, GPR87, GPX3, GRB7, GRHL1, GRK5, GSDMC, GSDME, GSE1, GSR, GSTA1, GSTM1, GTF3A, GUCY1A1, GYS1, H1-0, H1-1, H2BC12, H2BC21, H4C8, HARS1, HBEGF, HCFC2, HCLS1, HEG1, HEPHL1, HERC3, HERC6, HMCES, HMGA2, HMOX2, HNF4G, HNMT, HOMER1, HOOK1, HOXB2, HPGD, HTRA1, HYCC1, ICA1, IDS, IER3, IFFO2, IFI16, IFI44, IFITM3, IFNGR1, IFT57, IGF2BP2, IGFBP7, IGSF3, IKBIP, IKZF2, IKZF3, IL1A, IL1B, IL1RAP, IL20RB, IL31RA, IL4R, IL7R, ILK, INHBA, INPP5D, INPP5F, IQGAP1, IQGAP2, IRAK3, IRF6, IRS1, ISL1, ITGA2, ITGA3, ITGA5, ITGA6, ITGAV, ITGB4, ITGB6, ITGB8, ITGBL1, ITPR2, JAG1, JARID2, KATNAL1, KCNG3, KCNJ15, KCNK2, KCNMA1, KCNS3, KDR, KIAA0040, KIAA0930, KIAA1217, KIAA1549, KIAA1958, KIF13A, KIF13B, KIF20B, KIF23, KIF3A, KIRREL1, KLF12, KLF6, KLF7, KLHDC2, KLRF1, KPNA6, KRT14, KRT17, KRT4, KRT5, KRT6A, KRT6B, LAMA3, LAMB3, LAMC2, LAPTM4B, LAPTM5, LCN2, LCP1, LDLR, LEF1, LGALS1, LGALS3, LHFPL6, LIFR, LIMA1, LIMCH1, LIPG, LIX1L, LLPH, LMO7, LNPEP, LONRF3, LOXL2, LPAR1, LPAR3, LPCAT2, LPXN, LRRC8A, LRRC8C, LRRCC1, LTBP1, LUZP1, LY75, LYST, MACC1, MACO1, MACROD2, MAGI1, MAL2, MAOA, MAP4K4, MAP4K5, MAPK10, MAPK6, MAPKAPK3, MBIP, MBNL2, MBOAT2, MBTD1, MCAM, MCC, MCCC1, MCL1, MCTP1, MDGA2, ME1, MEF2C, MERTK, MEST, MFAP5, MFN2, MFSD2A, MGAT4A, MICAL2, MIEN1, MIPOL1, MITF, MMP1, MMP10, MMP14, MMP2, MOB3B, MPP1, MPZL2, MSN, MT1E, MT1G, MT1X, MT2A, MTRF1, MTSS1, MUC5B, MX2, MXI1, MYB, MYBL1, MYO1B, MYO5A, MYO5B, MYOF, NAALADL2, NABP1, NAPEPLD, NAV1, NAV3, NBEA, NCEH1, NDRG1, NDST1, NDUFA3, NEB, NEBL, NECAP2, NECTIN1, NECTIN3, NEDD1, NEDD4, NEK1, NEK5, NEXN, NFATC2, NFE2L1, NFIX, NFKB1, NFKBIZ, NIPAL1, NIPAL4, NIPSNAP3A, NPC1, NPNT, NPR3, NRG1, NRN1, NRP2, NSUN7, NT5DC3, NTM, NUDT11, NUP210, NXT2, OAT, OCIAD2, ODR4, OGT, OPHN1, OPTN, OR13H1, ORMDL2, OSBPL1A, OSBPL8, OXCT1, OXSR1, P4HA1, P4HA2, PABIR2, PAK1, PAK2, PAK3, PALMD, PANX1, PARD3B, PARVA, PAX9, PBOV1, PBX3, PCDH20, PCDHB2, PCDHB5, PCID2, PCMT1, PCMTD2, PCYT1A, PDCD1LG2, PDE3B, PDE4DIP, PDE5A, PDGFC, PDLIM1, PDPN, PECR, PELI2, PEX1, PFDN1, PGAP3, PGM3, PHLDA1, PHLDB2, PI4K2A, PIK3C2B, PINK1, PIP4K2C, PIP4P2, PKP1, PLA2G10, PLAT, PLAU, PLAUR, PLCB1, PLEK2, PLEKHA1, PLEKHA6, PLEKHA7, PLEKHG1, PLOD1, PLOD2, PLXNA1, PLXNA2, PODXL, POGLUT3, POLH, POLR2A, POLR3A, PORCN, POU6F2, PPARD, PPFIBP2, PPP1R18, PPP1R9A, PPP2R3A, PPP3CB, PPP3CC, PPP4R1, PPP4R4, PREP, PREX2, PRICKLE1, PRKAA2, PRKAG1, PRKAR2B, PRKD1, PRKG1, PRSS48, PRTFDC1, PRXL2C, PSMA5, PSMB7, PSMD2, PSTPIP2, PTAFR, PTGFRN, PTGR2, PTGS2, PTH2R, PTHLH, PTK2B, PTPN14, PTPRE, PTPRG, PTPRK, PTPRZ1, PTTG1IP, PXDN, PYGL, QPCT, RAB11FIP1, RAB18, RAB27B, RAB31, RAB38, RAB3B, RAC2, RALGAPA2, RAPGEF5, RAPGEFL1, RASA2, RASA4, RASEF, RASGEF1B, RASGRP3, RASSF6, RASSF8, RBM47, RBMS2, RBP1, RC3H2, RDH10, REEP3, REPIN1, RERG, REXO2, RFTN1, RGL1, RGS2, RGS5, RHOC, RHPN2, RIC8A, RIGI, RIMS2, RIT1, RNF11, RNF152, RNF19B, RNF213, RNF217, RNFT2, RP2, RPP14, RPS4Y1, RRAGC, RRAGD, RSBN1L, RSU1, RTKN2, S100A14, S100A16, S100A2, S100A8, S100P, SAA1, SACK1B, SACS, SAMD12, SAMD9, SAR1A, SATB1, SATB2, SCAMP2, SCCPDH, SCEL, SCNN1A, SCPEP1, SCYL2, SDC2, SEC13, SEC14L2, SEC22C, SELENON, SELENOP, SELENOW, SEMA3A, SEMA3E, SEMA6D, SEMA7A, SERINC2, SERPINB2, SERPINB5, SERPINB8, SERPINE1, SERPINE2, SERPINF1, SERPINH1, SESN1, SESTD1, SFN, SFXN1, SGCB, SGK1, SH3BGRL2, SH3GLB1, SH3PXD2A, SH3RF2, SHC1, SHCBP1, SHMT2, SIDT1, SIKE1, SIRPA, SKAP2, SLAIN1, SLC10A7, SLC15A4, SLC16A14, SLC16A2, SLC1A1, SLC20A1, SLC20A2, SLC25A21, SLC25A30, SLC26A2, SLC30A4, SLC30A7, SLC35D1, SLC37A2, SLC40A1, SLC41A2, SLC43A3, SLC44A5, SLC4A7, SLC6A11, SLC6A6, SLC71A2, SLC8A1, SLC9A1, SLCO1A2, SLCO3A1, SLCO4C1, SLFN13, SLPI, SLX4IP, SMAD9, SMARCD1, SMIM14, SMURF2, SNAI2, SNAP23, SNCA, SNRK, SNTB1, SNX10, SORBS2, SORD, SOWAHC, SP140L, SPARC, SPCS3, SPIN3, SPP1, SPRR1B, SPTLC3, SPTSSB, SQOR, SREK1IP1, SRPX, SRXN1, SSPN, SSR3, ST6GALNAC2, STARD4, STAT6, STC1, STEAP1, STEAP2, STEAP4, STIMATE, STK10, STK17A, STOM, STX2, STX3, STXBP1, STXBP5, SULF2, SURF4, SVIP, SYCP2, SYDE2, SYT14, SYTL2, SYTL5, TAGLN3, TAOK3, TAS2R14, TBC1D2, TBC1D23, TBC1D30, TBC1D4, TC2N, TCEAL9, TCF7L1, TEC, TENM2, TEX15, TFAP2A, TFF1, TFPI2, TGFA, TGFBR1, TGFBR2, THBS1, TIGD1, TIMM22, TIMM23, TIMP1, TIMP3, TINAGL1, TIPARP, TLE4, TLR4, TM2D2, TMC5, TMC7, TMCC3, TMED7, TMEM154, TMEM184B, TMEM40, TMEM43, TMEM45A, TMEM45B, TMEM63A, TMPRSS11D, TMPRSS4, TMTC3, TMTC4, TNC, TNFAIP1, TNFAIP3, TNFRSF21, TNFSF10, TNFSF15, TNIK, TNIP1, TNS4, TOX3, TP63, TPD52L1, TPM4, TPRG1L, TPST1, TRAF3IP2, TRAM2, TRIM2, TRIM24, TRIM29, TRIM33, TSHZ2, TSPAN12, TSPAN14, TSPAN15, TSPAN5, TSPAN7, TSPAN8, TSPYL5, TTBK2, TTLL7, TUBA4A, TUBB6, TXNDC16, TXNRD1, UBASH3B, UBE3B, UBL3, UBN2, UCP2, UGCG, UPP1, USP9Y, VAMP3, VAV2, VCL, VCP, VEGFC, VGLL1, VIM, VSNL1, WDFY2, WDR47, WFDC2, WIPF2, WLS, WNK3, WNT7A, WWTR1, XBP1, XDH, YIPF1, ZBED2, ZBTB38, ZC3H6, ZDBF2, ZDHHC16, ZDHHC3, ZFHX3, ZFP28, ZFP36L1, ZFY, ZMYM1, ZMYM2, ZNF280B, ZNF462, ZNF486, ZNF561, ZNF652, ZNF681, ZNF724, ZNF790, ZNF83, ZNF92, ZSCAN31

Column: 12885_2015_1086_MOESM1_ESM.xls-a549_166_44_vs_phbec_166_44-Unnamed_1
Genes (1049): AAGAB, AASS, ABCA12, ABCC1, ABCC2, ABCC3, ABCC4, ABCG2, ACADSB, ACP1, ACSL4, ACSM3, ADAM23, ADAM28, ADAMTS1, ADAMTS6, ADGRG2, ADK, ADORA2B, AIG1, AK4, AKR1B1, AKR1B10, AKR1C3, AKT3, ALDH1A1, ALDH1A3, ALDH3A1, ALDOC, ALG8, ALKBH2, ALPK2, ALX1, AMOTL1, ANK3, ANKRD1, ANKRD50, ANO1, ANO4, ANO5, ANPEP, ANTXR1, ANTXR2, ANXA13, ANXA3, ANXA4, AOX1, AP3S2, APBB2, APLP2, APOD, APOH, AR, ARAP2, AREG, ARHGDIB, ARID3B, ARID5B, ARRB2, ARSJ, ARSL, ASAP2, ASRGL1, ATP10D, ATP11B, ATP2B1, ATP2B4, ATP5MC1, ATP7A, ATRX, B3GALNT1, B3GNT5, B4GALT4, BAAT, BAG2, BAMBI, BCAR3, BCAT1, BCL10, BCL2L15, BCO1, BCOR, BCR, BDNF, BICC1, BIRC3, BLM, BMAL2, BMPR1B, BNC1, BNC2, C1S, C1orf116, C21orf91, C5, CA12, CA13, CA2, CA8, CAB39, CACNA2D1, CAMK2D, CAPNS2, CARD6, CASP4, CASTOR2, CAV2, CCBE1, CCDC198, CCDC34, CCDC77, CCDC80, CCL2, CCL20, CCN1, CCNA1, CCND2, CCND3, CCNE1, CCNG2, CD274, CD47, CD59, CD68, CD9, CDC42EP3, CDCP1, CDH11, CDH13, CDH17, CDH2, CDH3, CDK14, CDK17, CDKN1A, CDKN3, CDS1, CEMIP2, CENPA, CENPV, CEP112, CES1, CFAP20DC, CFAP251, CFAP418, CFL2, CHML, CHN1, CHORDC1, CHPT1, CHRNA5, CLCA2, CLDN11, CLIC1, CLMP, CLOCK, CLSTN1, CLU, CNKSR2, CNN2, CNNM1, CNTLN, CNTN1, COA3, COBLL1, COCH, COL12A1, COL17A1, COMMD10, CORO2A, COX6B1, COX7B, CP, CPLX2, CPNE4, CPPED1, CPS1, CREB5, CRIP1, CRYZ, CSGALNACT1, CSTA, CTSL, CTTNBP2NL, CUTC, CXADR, CXCL1, CXCL2, CYB5R2, CYBRD1, CYFIP2, CYP1B1, CYP24A1, CYP4F11, DAAM1, DAPK1, DAPP1, DCDC2, DCLRE1A, DDC, DDX23, DDX55, DENND5B, DET1, DGKA, DGKD, DGKH, DHCR24, DHFR, DHRS1, DHX40, DIS3L, DKK3, DLG1, DMKN, DMXL2, DNA2, DNAJC12, DNAJC3, DNM1, DOCK10, DOCK4, DOCK7, DOCK9, DOK4, DPY19L1, DPYSL2, DRC11, DSC2, DSC3, DSE, DSG2, DSG3, DSP, DUSP6, DUSP7, E2F5, E2F7, E2F8, EBF1, ECH1, EDEM1, EDN1, EDNRA, EEIG1, EEIG2, EFEMP1, EFNB2, EFTUD2, EGFR, EGR1, EHF, EIF2AK4, ELAPOR2, ELL2, ELMO1, ELOVL2, ELOVL6, EMB, EME1, EML1, EML4, EMP1, ENPP1, ENTPD3, EOGT, EPB41L1, EPCAM, EPDR1, EPHX1, ERAP1, ERAP2, ERO1A, ESCO2, ESRP1, ETFB, ETNK1, ETS1, ETV1, EVA1C, EXO1, EXOC6, EXT1, EYA1, F2RL1, F2RL2, F3, FAM107B, FAM161A, FAM171B, FAM3C, FAM81A, FANCB, FAR2, FAS, FAT2, FAT4, FDFT1, FERMT1, FEZ1, FGA, FGB, FGD4, FGF5, FGFBP1, FGFR1, FGFR2, FGG, FGL1, FHIP1A, FHOD3, FILIP1, FILIP1L, FITM2, FLRT2, FLVCR1, FLVCR2, FOS, FRMD4B, FRMD6, FRYL, FST, FTL, FZD6, G0S2, G6PD, GAB1, GABRA5, GABRB3, GADD45A, GALM, GALNT13, GALNT3, GALNT5, GALNT6, GATM, GBP3, GBP6, GCNT2, GCNT3, GCNT4, GDAP1, GEMIN6, GINS1, GINS4, GJB2, GJB5, GJB6, GJC1, GKAP1, GLA, GLDC, GLI3, GLIS3, GLT8D2, GLUL, GM2A, GNA15, GNAI2, GNG11, GPATCH1, GPC6, GPR87, GPRC5B, GPRIN3, GPX2, GPX3, GRAMD1B, GRAMD2B, GRB14, GRK5, GSDMC, GSR, GULP1, GYG2, H1-1, H1-3, H2AC21, H2AC4, H2BC12, H2BC9, HACD3, HAVCR1, HBEGF, HCLS1, HECW1, HEG1, HEPHL1, HERC3, HERC5, HGD, HHEX, HHIP, HHIPL2, HILPDA, HIP1, HIVEP2, HJURP, HKDC1, HLA-A, HLA-B, HLA-C, HLA-G, HLTF, HMGA2, HMGCR, HMGCS1, HMOX1, HNF1B, HORMAD1, HOXB6, HPGD, HSD17B11, HSPA2, HSPE1, HTATIP2, HTR1D, HYKK, ICE2, ID2, ID3, IER3, IFI16, IFI44, IFITM3, IFNGR2, IFT81, IGF2BP1, IGF2BP2, IGFBP3, IGFBP4, IGFBP7, IL1A, IL1B, IL1R1, IL1RAP, IL1RN, IL20RB, IL31RA, IL33R, IL7R, INA, INHBA, INPP4B, INPP5D, INSIG1, INSL4, INTS2, IQGAP2, IRAG2, IRAK3, IREB2, IRF6, ISL1, ITGA2, ITGA3, ITGA5, ITGA6, ITGB4, ITGB5, ITGB6, ITGB8, ITGBL1, ITPR3, JADE1, JADE3, JAG1, KAT2B, KCNJ15, KCNQ5, KCTD14, KIAA0040, KIAA0319, KIAA0825, KIAA1217, KIF18A, KIRREL1, KLF6, KLF7, KLHL15, KNOP1, KRT14, KRT15, KRT17, KRT18, KRT5, KRT6A, KRT6B, KRT7, KRT8, KRT81, KYNU, LACTB2, LAMA3, LAMB3, LAMC2, LAPTM4B, LAPTM5, LCLAT1, LDAH, LDLR, LGR4, LGSN, LHFPL6, LIFR, LIMA1, LIN7A, LIPG, LIPH, LNX2, LONRF2, LPAR1, LPAR3, LPCAT2, LPXN, LRBA, LRIG3, LRP6, LRRC8C, LRRK2, LUZP1, LXN, MACIR, MALL, MAML2, MAML3, MANF, MAOA, MAP1B, MAP1LC3B2, MAP2, MAP2K6, MAP7D2, MAPK13, MARK1, MARVELD2, MATN2, MBOAT2, MBTPS2, MCAM, MCC, MCL1, MCM6, MCM8, MCTP2, MEGF8, MEGF9, MEIOC, MEIS1, MEST, MFAP5, MFSD2A, MICAL2, MID1, MLLT3, MLPH, MMAA, MMD, MMP1, MMP10, MMP14, MMP2, MNS1, MORC4, MPC1, MPP1, MPZL2, MRPL50, MSMO1, MST1R, MT1E, MT1F, MT1G, MT1X, MT2A, MTSS1, MTUS1, MUC13, MYEF2, MYEOV, MYLK, MYO1D, MYO1E, MYOCD, NABP1, NAP1L2, NAV1, NAV3, NCF2, NCOA1, NCOA3, NCR3LG1, NDFIP2, NDRG1, NECTIN1, NEDD9, NEIL3, NEK1, NEK2, NEO1, NFKB1, NFKBIZ, NHSL1, NIBAN1, NIPAL1, NIPAL2, NIPAL3, NIPAL4, NIPSNAP1, NLRP2, NME4, NME5, NNMT, NOSTRIN, NPAS2, NPC1, NPC2, NPR3, NQO1, NR0B1, NR5A2, NRCAM, NRG4, NT5E, NTM, NTRK3, NTS, NUP210, NUP62CL, OAS1, OAT, OCIAD2, OPTN, OSBPL10, OSGIN2, OSTF1, OXCT1, P3H2, P4HA1, P4HA2, PAK3, PALMD, PANX1, PAPPA, PAPSS2, PAQR5, PARPBP, PBX1, PCBD1, PCDH9, PCDHB5, PCLAF, PCOLCE2, PDCD1LG2, PDE10A, PDE1C, PDE3A, PDE3B, PDE4B, PDE4D, PDE4DIP, PDE7B, PDE8A, PDE8B, PDGFC, PDGFD, PDGFRL, PDK1, PDK4, PDP1, PDPN, PEAK1, PECR, PEG10, PELI1, PERP, PFKFB3, PGD, PGM2, PHF11, PHLDA1, PIR, PKP2, PLA2G4A, PLA2R1, PLAAT3, PLAU, PLCB4, PLCE1, PLCH1, PLD1, PLD5, PLEK2, PLSCR3, PLXNA1, PLXNA2, PMP22, PODXL, POF1B, POLA1, POLH, POLQ, POLR1D, PON2, PON3, PORCN, PPARD, PPARG, PPP1R18, PPP2R2C, PPP2R3A, PPP4R1, PPP4R4, PRAME, PRDX1, PREP, PRIM1, PRKAA2, PRKAR2B, PRKCA, PRKD1, PRMT6, PROS1, PRPS1, PRSS12, PRTFDC1, PRTG, PSMC4, PSPH, PSTPIP2, PTAFR, PTCH1, PTGFRN, PTGR1, PTHLH, PTPN13, PTPN14, PTPRE, PTPRG, PTPRJ, PTPRK, PTPRM, PTPRZ1, PXDN, PYGO1, RAB15, RAB31, RAB38, RAC2, RAD54B, RALA, RAP1GDS1, RARB, RASAL2, RASSF2, RASSF6, RBBP8, RBM24, RBMS3, RBP1, RBP4, RBPMS, RCCD1, RFC1, RFC5, RFTN1, RHBDL2, RHOBTB1, RHOD, RHOT1, RHPN2, RIGI, RIOK3, RMI1, RNF144B, RNF152, RNF157, RNF19B, RNF213, RNFT2, ROR1, RPAIN, RPS27L, RPS6KA6, RSPO3, RSRC1, RUNX2, S100A14, S100A16, S100A2, S100A4, S100A8, SAA1, SACK1A, SACK1B, SAMD9, SC5D, SCCPDH, SCML2, SCNN1A, SCO1, SDR42E1, SEC14L2, SEC24D, SEL1L3, SEMA3A, SEMA7A, SERINC2, SERINC5, SERPINB2, SERPINB5, SERPINB8, SERPINB9, SERPINE1, SERPINE2, SERPINF1, SESN3, SFMBT2, SFN, SFRP4, SGCD, SGCE, SH2D4A, SH3PXD2A, SH3RF2, SIPA1L1, SIRT1, SLC10A7, SLC12A2, SLC20A1, SLC20A2, SLC22A15, SLC22A3, SLC23A2, SLC27A2, SLC2A1, SLC2A3, SLC2A9, SLC30A7, SLC31A2, SLC37A2, SLC38A5, SLC38A6, SLC40A1, SLC41A2, SLC43A3, SLC44A2, SLC45A4, SLC47A1, SLC4A4, SLC5A6, SLC66A3, SLC6A11, SLC6A15, SLC6A6, SLC7A2, SLC7A7, SLC7A8, SLC9A1, SLC9A2, SLC9B2, SLCO1B3, SLF1, SLFN12, SLFN5, SMARCA1, SMOX, SMURF2, SNAI2, SNAP25, SNAPC5, SNCA, SOCS6, SORL1, SOWAHC, SP100, SPARC, SPATA18, SPCS3, SPINT1, SPOCK1, SPP1, SPR, SPRR1B, SPTLC3, SQOR, SREK1IP1, SRGN, SRPX, SRXN1, ST3GAL6, ST6GAL2, ST6GALNAC2, ST8SIA4, STARD4, STAT1, STING1, STK17A, STK32B, STRADB, STRBP, STXBP4, SULF2, SYK, SYNM, SYT17, TAGLN3, TANC2, TBC1D2, TBC1D31, TBX18, TCF7L1, TCIM, TEC, TENM2, TESC, TET1, TEX9, TFPI, TFPI2, TGFA, TGFBR3, THBS1, THSD7A, TICRR, TIGD1, TIMCC, TIMELESS, TIMM10, TIMP1, TIMP2, TIMP3, TINAGL1, TIPARP, TIPIN, TKT, TLCD1, TLCD4, TLE1, TLR4, TLR6, TM4SF1, TM4SF18, TM4SF20, TM4SF4, TMBIM1, TMC7, TMEM120B, TMEM147, TMEM154, TMEM156, TMEM167B, TMEM184B, TMEM40, TMEM45A, TMEM50B, TMEM63B, TMEM87A, TMEM97, TMPO, TMPRSS11D, TMT1B, TNC, TNFAIP3, TNFSF10, TNIP1, TNNT1, TNS3, TNS4, TP63, TPM2, TPST1, TRAF3IP2, TRIM16, TRIM22, TRIM29, TRIML2, TRPA1, TRPS1, TSKU, TSPAN1, TSPAN5, TSPAN6, TSPYL5, TTBK2, TTC39B, TUBD1, TXNRD1, UAP1, UBA2, UBA6, UBB, UBR1, UCHL1, UCHL3, UCP2, UGCG, UGT2B7, UGT8, UNG, UPK1B, UPP1, UQCRFS1, USP11, USP4, VCAN, VEGFA, VEGFC, VGLL3, VSNL1, WASF2, WDFY2, WDR17, WDR35, WDR47, WDR72, WIPI1, WLS, WNT7A, XAGE1A, XDH, ZBED2, ZBTB20, ZEB1, ZFAND5, ZFHX4, ZNF146, ZNF185, ZNF275, ZNF280A, ZNF280C, ZNF30, ZNF302, ZNF426, ZNF468, ZNF486, ZNF507, ZNF512, ZNF528, ZNF561, ZNF566, ZNF569, ZNF766, ZNF780A, ZNF790, ZNF808, ZNF83, ZNF860, ZNF91

Column: 12885_2015_Article_1086.nxml--Gene
Caption: the genes involved in the ECM pathway, including laminin and integrins, were down-regulated (Table **7**)  Genes involved in the ECM pathwayA549 CD166+/CD44+ITGA2ITGA3ITGA5ITGA6ITGB4ITGB6ITGB8LAMA3LAMB3LAMC2TNCTHBS1
Genes (7): AKT3, CDH2, EPHX1, GAPDH, ITGA3, LAMC2, THBS1

Column: 12885_2015_Article_1086.nxml--Gene_symbol
Genes (12): ITGA2, ITGA3, ITGA5, ITGA6, ITGB4, ITGB6, ITGB8, LAMA3, LAMB3, LAMC2, THBS1, TNC
